Paper: PMC8216549
Gene lists read by software from the paper's tables and supplementary files (Rummagene). Names were converted to human gene symbols, whatever the organism studied; row order is not kept.

Column: pone.0253519.s004.xlsx-Sheet1-Unnamed_18
Caption: according to gene ontology (GO) term annotation, which yielded 41 proteins (Fig 1C and **S2 Table**)  Related to Fig 1C; Annotation of GLoPro hits encompassing nuclear transcriptional regulators.(XLSX)  Click here for additional data file
Genes (39): CCAR2, CHCHD3, DAB2IP, DMAP1, EHMT2, FHL2, FXR2, GABPA, HDGFL2, HIP1, HMOX1, IKBKG, LMCD1, MBD3, MECP2, MPHOSPH8, MTOR, NCOA5, NCOR2, NFKB1, OTUD7B, POLD1, PQBP1, PRKAB1, PSMD9, PTPN14, RBPMS, SMARCB1, SNW1, SRSF4, SRSF9, STAT6, SUPT6H, TRIM32, TRIP6, YBX3, ZNF12, ZNF512, ZNF771

Column: pone.0253519.s003.xlsx-Sheet1-Unnamed_18
Caption: g39, g115, and g261 versus a non-targeting control sgRNA (denoted as NT-gRNA). See also **S1 Table**  Related to Fig 1B; 197 proteins that were detected by all three Ripk3-targeting sgRNAs but that were not detected with the non-targeting sgRNA control.(XLSX)  Click here for additional data file
Genes (187): AAK1, ABCF3, ACOT13, ADAR, ADARB1, AGFG1, AKAP8L, ANAPC7, ANGPT2, ANKLE2, ARL6IP4, ASPH, ASS1, ATG4B, ATL2, BIN1, BRD1, CC2D1B, CCAR2, CCDC86, CEP55, CHCHD3, CHKA, CLASRP, CLIP1, CMAS, COASY, COMT, CPNE3, CRIPT, CRLF3, CUL2, CWF19L1, DCAF13, DCAF7, DCUN1D1, DDX50, DENND3, DHX16, DHX35, DMAP1, DNAJC3, DNAJC8, DPF2, EDC3, EHMT2, EIF2A, EMC8, ESF1, FHL2, FIP1L1, FKBP8, FXR2, GABPA, GATAD2B, GEMIN5, GIGYF2, GNA14, GOSR2, GRK2, HIP1, HMOX1, IK, IKBKG, IMPACT, ISY1, ITGA5, KIF11, KNOP1, LMCD1, MAP4, MBD3, MBNL1, MCU, MECP2, METTL1, MGST1, MTMR10, MTOR, NAV1, NCOA5, NCOR2, NDUFS8, NFKB1, NIPSNAP1, NKAPD1, NKTR, NUCB1, NUMA1, OS9, OTUD6B, OTUD7B, PBRM1, PC, PCBP4, PDCD10, PDK1, PDLIM1, PFKM, PMM2, PMPCB, POLE3, PPIL4, PPP1R21, PQBP1, PRRC2B, PRRC2C, PSMD9, PTPN14, PTPRB, RAB11A, RAD21, RANBP10, RBM15, RBM22, RBM4B, RBM5, RBMS1, RBPMS, REPS1, RIF1, RIPOR1, RPAP3, RPL29, RPLP1, RSRC1, S100A16, SAR1A, SART1, SCYL3, SH3GL1, SH3GLB1, SHC1, SLTM, SMARCAD1, SMARCB1, SMTN, SNW1, SNX5, SPG21, SRSF4, SRSF9, STAU1, STEEP1, STMN1, STMN2, STXBP2, SUGP1, SUMF2, TCOF1, TECR, TMSB10, TPD52L2, TRIM32, TRIO, TRIP10, TRIP6, TRMT1L, TRMT5, TTYH3, TUBA4A, TUBB3, UBA3, UBAP2, UBE2A, UBE2E1, UBL4A, UBXN4, UPF2, UPRT, UQCRQ, UROD, USP24, UTRN, VIRMA, VPS26C, VPS28, WDR3, WDR75, YBX3, ZC3H18, ZC3H4, ZMPSTE24, ZNF512, ZNF771, ZYG11B, ZYX
